Paper: PMC3061871
Source: Rummagene, which extracts columns of genes from supplementary tables. Genes are given as human symbols even where the study used another organism, and not in the table's order.

Column: pone.0017911.s001.xls-GOBO_CoExpressedGenes_Correlati-Supplementary_Table_1_Genes_coregulated_with_CCNB1_from_Co-expressed_genes_CG_analysis
Caption: standard deviation cut-off >0.9, we identified 34 genes to be positively co-expressed with CCNB1 (**Table S1**)  Result of Co-expressed genes analysis for CCNB1 . An Excel table listing genes co-expressed with CCNB1 in the combined breast cancer data set.(XLS)  Click here for additional data file
Genes (35): DTL, NCAPG, TACC3, KIF18A, FBXO5, E2F8, KIF20A, JPT1, PARPBP, HJURP, CDCA3, OIP5, PBK, KIF4A, RACGAP1, NUSAP1, GINS2, CENPU, CNIH4, KIF18B, ASPM, ENY2, CEP55, CENPM, MRPL13, ERCC6L, SHCBP1, ECT2, CENPN, CCNB1, CDCA8, MCM10, ATAD2, PRC1, KIF15
